Gene lists read by software from the paper's tables and supplementary files (Rummagene). Names were converted to human gene symbols, whatever the organism studied; row order is not kept.

Genes (24): ASXL1, BCOR, CALR, CBL, CEBPA, CSNK1A1, DNMT3A, ETV6, EZH2, IDH2, JAK2, KIT, KRAS, MPL, NPM1, NRAS, RUNX1, SETBP1, SF3B1, SRSF2, TET2, TP53, U2AF1, ZRSR2
Column: 41375_2018_299_MOESM1_ESM.docx-0-Unnamed_0
Caption: To further validate the above findings and extend the correlation of IDH**1**  Supplemental material

Paper: PMC6484707
